Paper: PMC11579316
Source: Rummagene, which extracts columns of genes from supplementary tables. Genes are given as human symbols even where the study used another organism, and not in the table's order.

Column: 41467_2024_54469_MOESM1_ESM.pdf-6-Gene_Name
Genes (5): ATP7A DLAT FDX1 GAPDH LIAS

Column: 41467_2024_54469_MOESM4_ESM.xlsx-Supplementary_Fig_36a-b-KO_Name
Genes (259): A2M AAGAB ABCA2 ABCA3 ABHD2 ACADL ACOD1 ACOT13 ACTA1 ACTA2 ADPGK AGL AHNAK AKAP8 ALDH3A1 ALG14 ALG8 AMBP ANKRD50 ANXA1 APOA1 APOC1 APOC3 ARHGEF11 ARLN ARMCX3 ASPH ATG16L1 ATG16L2 ATG7 ATP2A1 B3GLCT BAG3 BCL7A BIRC5 BNIP2 C3 C7 CAD CASQ1 CAST CCDC134 CD2AP CDCA5 CENPB CENPN CEP63 CEP95 CES2 CIC CLCA2 CLNS1A CMPK2 COA6 COG1 COX7A1 CP CRABP2 CRIPT CTNND1 CYP27A1 CYP51A1 DAB2 DCPH1 DDX60 DGUOK DHRS11 DHRS9 DNAJC21 DNTTIP1 DOLPP1 DONSON DUSP6 DVL1 EDF1 EIF4B EIF4G1 ELANE ENGASE ENPP4 EP400 EPB41L5 EPB42 FADS3 FAM32A FASTKD2 FBXO45 FBXO7 FDFT1 FDPS FGD3 FKRP FNBP4 GAL GALNS GATA3 GCA GNMT GOLGA1 GPATCH1 GPKOW GPR171 GZMA HCK HDGFL2 HHATL HIF1A HMGB3 HMGCR HMGCS1 HNRNPC HP HPCAL1 HSD11B1 ID1 IFIT1 IFIT2 IFIT3 IFT122 IFT80 ISG15 ISG20 ITIH4 JUNB JUND KIF22 KIFC1 KLK13 KMT2A KMT2E KRT2 LARP4 LCN2 LEO1 LMTK2 LUZP1 MAP4 MAP6 MAP7D1 MAX MBNL1 MED25 MEF2D MEFV METTL3 METTL5 MFAP1 MKI67 MMP8 MPO MRTFA MTHFD1 MXRA8 MYO5A MYOZ1 NACC2 NALCN NCAPH2 NDEL1 NDUFB6 NEURL4 NFIX NHS NOP2 NOS2 NOSIP NRDE2 NT5C3A NUFIP1 NUSAP1 OASL ODAD2 P2RX7 PFKFB4 PHKG1 PIGN PINX1 PLAT PLEC PMF1 POLD3 POLDIP3 POLE2 PPP1R10 PRAG1 PRMT1 PRORP PROZ PRTN3 PTAR1 PZP RAB11A RAB3D RAC2 RAD18 RB1CC1 RBBP6 RBL2 RBM14 RBM15 RBM3 RBM33 RFX5 RNASE4 RNF213 RYR1 SCOC SERBP1 SERPINE2 SETD7 SFXN5 SGCD SH2D3C SHANK2 SKAP2 SLTM SMOC1 SNX29 SP100 SP110 SPTA1 SPTB SPTBN2 SRR STAM STAT2 STRBP STT3A SUPT7L SYNE2 TAF4 TAF5 TAF7 TAPBP TBC1D12 TBC1D25 TCAP TDG TEFM TFDP1 TFE3 THBS1 TIAM1 TMEM9 TMPRSS11E TRIM5 TRIR TSEN15 TSEN54 TSLIG3B TSR2 TXNIP UBAP2 VAV1 WTAP XPA ZC3H13 ZFYVE26 ZHX2
